Paper: PMC5850832
Source: Rummagene, which extracts columns of genes from supplementary tables. Genes are given as human symbols even where the study used another organism, and not in the table's order.

Column: dex087.nxml--Gene
Caption: not affected (Fig. 3), which closely reflects the regulation pattern observed in vivo (Table **I**)  Adiponectin target gene expression in blastocysts from non-diabetic and diabetic rabbitsNon-diabeticAPPL1PPARaCD36HSLLPLATF2
Genes (5): APPL1, ATF2, CD36, LIPE, LPL
